Paper: PMC6706887
Gene lists read by software from the paper's tables and supplementary files (Rummagene). Names were converted to human gene symbols, whatever the organism studied; row order is not kept.

Column: 13062_2019_244_MOESM1_ESM.xlsx-Sheet1-Unnamed_3
Caption: for the genes in a specific module in the Results and the Additional file **1**  Functional enrichment analysis for unique co-expression gene modules. (XLSX 18 kb)
Genes (22): NRCAM, FRS2, F2, ZNF417, TRAPPC5, H3C3, ADAMTS2, LCOR, SCN3B, GJC1, HOXD3, INTS11, C3orf49, ZNF502, ZNF671, PCDHB13, MRPL12, PPBP, HDAC10, ALDOA, GNG13, GJB4

Column: 13062_2019_244_MOESM1_ESM.xlsx-Sheet1-Unnamed_4
Caption: for the genes in a specific module in the Results and the Additional file **1**  Functional enrichment analysis for unique co-expression gene modules. (XLSX 18 kb)
Genes (27): GLIPR1L1, TDRD10, AKR1D1, CACNG7, H3-3B, DAB1, ALPL, NCAM1, MT1G, NTRK1, LENG8, KCNE1, HPD, ZNF587, PCDHB2, ZNF154, NODAL, TAOK1, POLR2A, PF4, ZKSCAN7, NDUFAF8, NDUFA11, TAT, HOXD4, MYO1C, CCNL2

Column: 13062_2019_244_MOESM1_ESM.xlsx-Sheet1-Unnamed_5
Caption: for the genes in a specific module in the Results and the Additional file **1**  Functional enrichment analysis for unique co-expression gene modules. (XLSX 18 kb)
Genes (26): MIB2, ANAPC11, PCDHB11, INSRR, CDH24, HBD, ABO, RFX3, ZNF418, NOS1, DIXDC1, EEF1AKMT3, MUC5B, CPA5, GDA, GADD45GIP1, CHRM1, ORC6, FGF22, H3C15, LRRK2, HAP1, ZNF543, MT1X, MYO3B, SETMAR

Column: 13062_2019_244_MOESM1_ESM.xlsx-Sheet1-Unnamed_6
Caption: for the genes in a specific module in the Results and the Additional file **1**  Functional enrichment analysis for unique co-expression gene modules. (XLSX 18 kb)
Genes (27): DCT, ZNF121, MADCAM1, WNT16, TNR, OPN1SW, PXN, ATF7IP, HOXD8, DCDC1, TMEM89, HBA1, SMARCC1, NDUFA7, ALYREF, ZBTB48, PCDHB8, ABCG4, PRAP1, CNR2, MUC5AC, LYNX1, PRIMA1, MT1E, MDGA1, H3-4, ZNF551

Column: 13062_2019_244_MOESM1_ESM.xlsx-Sheet1-Unnamed_7
Caption: for the genes in a specific module in the Results and the Additional file **1**  Functional enrichment analysis for unique co-expression gene modules. (XLSX 18 kb)
Genes (25): PCDHB7, ZNF586, ARL5B, KCTD7, ZNF620, LOC102724197, MRPL58, ZNF256, MEIS2, PHLDB1, HBA2, C2CD2L, FCRL2, H3C2, TNNI1, EXOSC10, ABCG8, MRPL54, GALNT3, GRK7, MT2A, OR2C1, TSNARE1, KCNJ10, KCNK9

Column: 13062_2019_244_MOESM1_ESM.xlsx-Sheet1-Unnamed_8
Caption: for the genes in a specific module in the Results and the Additional file **1**  Functional enrichment analysis for unique co-expression gene modules. (XLSX 18 kb)
Genes (20): PDE4C, NME1, H3C8, HBB, TLN2, ALKBH7, MADCAM1, PLCXD2, ZNF530, KRT7, CDC42EP1, PHOX2A, MT1F, MUC3A, PROZ, SLC10A1, SRRM1, FCHSD1, AFF3, ICOSLG

Column: 13062_2019_244_MOESM1_ESM.xlsx-Sheet1-Unnamed_9
Caption: for the genes in a specific module in the Results and the Additional file **1**  Functional enrichment analysis for unique co-expression gene modules. (XLSX 18 kb)
Genes (16): ARHGEF10L, C19orf53, PRDM8, GAD1, ALPK1, ATP5MC1, SLC29A2, POLR2A, RERE, CBARP, SF3A2, UPK3A, CTSW, ANGPTL3, PGM5, PLCB2

Column: 13062_2019_244_MOESM1_ESM.xlsx-Sheet1-Unnamed_10
Caption: for the genes in a specific module in the Results and the Additional file **1**  Functional enrichment analysis for unique co-expression gene modules. (XLSX 18 kb)
Genes (12): PHB1, SPINT1, FAXDC2, PROKR1, MRGPRE, C5AR1, PITX1, CEND1, LDOC1, MUC5B, PTGIR, SNRPD2

Column: 13062_2019_244_MOESM1_ESM.xlsx-Sheet1-Unnamed_11
Caption: for the genes in a specific module in the Results and the Additional file **1**  Functional enrichment analysis for unique co-expression gene modules. (XLSX 18 kb)
Genes (14): AQP10, SSTR3, MRPS23, ARID3A, RUNX2, ANKK1, F11, FRMD1, SLC52A1, CPNE2, ADAMTS7, SSR4, PTCH2, PRSS21

Column: 13062_2019_244_MOESM1_ESM.xlsx-Sheet1-Unnamed_12
Caption: for the genes in a specific module in the Results and the Additional file **1**  Functional enrichment analysis for unique co-expression gene modules. (XLSX 18 kb)
Genes (12): CRB3, MFRP, CBX7, GGT6, SLCO3A1, HRH3, PROX1, ASB16, MRPS12, ERCC2, FIBCD1, CACNA1S

Column: 13062_2019_244_MOESM1_ESM.xlsx-Sheet1-Unnamed_13
Caption: for the genes in a specific module in the Results and the Additional file **1**  Functional enrichment analysis for unique co-expression gene modules. (XLSX 18 kb)
Genes (10): GPR37L1, EPB41L4A, P2RX1, NDUFB11, RASL12, FCGBP, MPIG6B, HTR1B, GPR153, DUOX2

Column: 13062_2019_244_MOESM1_ESM.xlsx-Sheet1-Unnamed_14
Caption: for the genes in a specific module in the Results and the Additional file **1**  Functional enrichment analysis for unique co-expression gene modules. (XLSX 18 kb)
Genes (9): IER5, GDPD5, CACNG5, SLC24A2, GABRB2, SH3RF2, IAPP, KLHL28, POLR2I

Column: 13062_2019_244_MOESM1_ESM.xlsx-Sheet1-Unnamed_15
Caption: for the genes in a specific module in the Results and the Additional file **1**  Functional enrichment analysis for unique co-expression gene modules. (XLSX 18 kb)
Genes (8): TNFSF9, ATOSB, TIPE3, LRP3, MASP2, CCDC134, ADRB2, CEACAM3

Column: 13062_2019_244_MOESM1_ESM.xlsx-Sheet1-Unnamed_16
Caption: for the genes in a specific module in the Results and the Additional file **1**  Functional enrichment analysis for unique co-expression gene modules. (XLSX 18 kb)
Genes (8): LRRC71, CARMIL3, SCARA5, KRT81, MUC6, PROKR2, TSACC, GIPC3

Column: 13062_2019_244_MOESM1_ESM.xlsx-Sheet1-Unnamed_17
Caption: for the genes in a specific module in the Results and the Additional file **1**  Functional enrichment analysis for unique co-expression gene modules. (XLSX 18 kb)
Genes (8): RNF207, IL12RB1, LTB4R2, SIRPB1, SH3TC2, SYTL5, MLXIPL, RORC

Column: 13062_2019_244_MOESM1_ESM.xlsx-Sheet1-Unnamed_18
Caption: for the genes in a specific module in the Results and the Additional file **1**  Functional enrichment analysis for unique co-expression gene modules. (XLSX 18 kb)
Genes (6): ASIP, NFIC, TPPP2, SLC25A45, RTN4RL2, SLC16A13

Column: 13062_2019_244_MOESM1_ESM.xlsx-Sheet1-Unnamed_19
Caption: for the genes in a specific module in the Results and the Additional file **1**  Functional enrichment analysis for unique co-expression gene modules. (XLSX 18 kb)
Genes (6): ACY3, AGBL3, TMEM38A, IL9R, PARP10, NR6A1

Column: 13062_2019_244_MOESM1_ESM.xlsx-Sheet1-Unnamed_20
Caption: for the genes in a specific module in the Results and the Additional file **1**  Functional enrichment analysis for unique co-expression gene modules. (XLSX 18 kb)
Genes (6): SRGAP3, PODNL1, WFDC10B, CDA, C11orf42, VWA7

Column: 13062_2019_244_MOESM1_ESM.xlsx-Sheet1-Unnamed_21
Caption: for the genes in a specific module in the Results and the Additional file **1**  Functional enrichment analysis for unique co-expression gene modules. (XLSX 18 kb)
Genes (7): NOS3, SYN1, ZSCAN22, GPR12, WNT9B, C1orf210, CCKAR

Column: 13062_2019_244_MOESM1_ESM.xlsx-Sheet1-Unnamed_22
Caption: for the genes in a specific module in the Results and the Additional file **1**  Functional enrichment analysis for unique co-expression gene modules. (XLSX 18 kb)
Genes (6): SYNPO, GFI1B, SOFU1, CCL15, PRSS8, HIF3A

Column: 13062_2019_244_MOESM1_ESM.xlsx-Sheet1-Unnamed_23
Caption: for the genes in a specific module in the Results and the Additional file **1**  Functional enrichment analysis for unique co-expression gene modules. (XLSX 18 kb)
Genes (7): XCR1, CLDN9, COX6B2, OXER1, TMEM175, KRTAP5-9, MAB21L3

Column: 13062_2019_244_MOESM1_ESM.xlsx-Sheet1-Unnamed_24
Caption: for the genes in a specific module in the Results and the Additional file **1**  Functional enrichment analysis for unique co-expression gene modules. (XLSX 18 kb)
Genes (6): PAX4, FADS6, EFNA2, DCST2, TNXB, LIPI

Column: 13062_2019_244_MOESM1_ESM.xlsx-Sheet1-Unnamed_25
Caption: for the genes in a specific module in the Results and the Additional file **1**  Functional enrichment analysis for unique co-expression gene modules. (XLSX 18 kb)
Genes (7): NLRP14, LCN12, ACBD4, PCDHGA7, FFAR2, CLPS, HIF3A

Column: 13062_2019_244_MOESM1_ESM.xlsx-Sheet1-Unnamed_26
Caption: for the genes in a specific module in the Results and the Additional file **1**  Functional enrichment analysis for unique co-expression gene modules. (XLSX 18 kb)
Genes (7): CYP3A43, MEGF10, FANCD2OS, PFKFB2, CASKIN1, C5AR2, MIOX

Column: 13062_2019_244_MOESM1_ESM.xlsx-Sheet1-Unnamed_27
Caption: for the genes in a specific module in the Results and the Additional file **1**  Functional enrichment analysis for unique co-expression gene modules. (XLSX 18 kb)
Genes (6): PAX7, PLA2G4D, DLGAP3, GUCY2D, SLC28A2, P2RX2

Column: 13062_2019_244_MOESM1_ESM.xlsx-Sheet1-Unnamed_28
Caption: for the genes in a specific module in the Results and the Additional file **1**  Functional enrichment analysis for unique co-expression gene modules. (XLSX 18 kb)
Genes (6): DPEP3, PLA2G4D, S1PR2, PRKCG, SLC45A2, NTSR1

Column: 13062_2019_244_MOESM1_ESM.xlsx-Sheet1-Unnamed_29
Caption: for the genes in a specific module in the Results and the Additional file **1**  Functional enrichment analysis for unique co-expression gene modules. (XLSX 18 kb)
Genes (6): SH3BP1, SEMA4A, SOX15, PRRG4, FAM124A, SLC5A1

Column: 13062_2019_244_MOESM1_ESM.xlsx-Sheet1-Unnamed_30
Caption: for the genes in a specific module in the Results and the Additional file **1**  Functional enrichment analysis for unique co-expression gene modules. (XLSX 18 kb)
Genes (6): ALOX12B, SLC17A7, AQP5, FBXL17, A3GALT2, SERPINA12

Column: 13062_2019_244_MOESM1_ESM.xlsx-Sheet1-Unnamed_31
Caption: for the genes in a specific module in the Results and the Additional file **1**  Functional enrichment analysis for unique co-expression gene modules. (XLSX 18 kb)
Genes (6): DCDC1, FBXO17, AQP5, CFAP263, GP2, SLC24A4

Column: 13062_2019_244_MOESM1_ESM.xlsx-Sheet1-Unnamed_32
Caption: for the genes in a specific module in the Results and the Additional file **1**  Functional enrichment analysis for unique co-expression gene modules. (XLSX 18 kb)
Genes (6): LHB, GPR32, CFAP263, THPO, ACKR5, GRIN2D

Column: 13062_2019_244_MOESM1_ESM.xlsx-Sheet1-Unnamed_33
Caption: for the genes in a specific module in the Results and the Additional file **1**  Functional enrichment analysis for unique co-expression gene modules. (XLSX 18 kb)
Genes (6): OTX1, AANAT, LGR6, HLF, CRHR2, IL24

Column: 13062_2019_244_MOESM1_ESM.xlsx-Sheet1-Unnamed_34
Caption: for the genes in a specific module in the Results and the Additional file **1**  Functional enrichment analysis for unique co-expression gene modules. (XLSX 18 kb)
Genes (5): ZNF80, PNPLA5, IGSF9B, GRB7, ADRB3

Column: 13062_2019_244_MOESM1_ESM.xlsx-Sheet1-Unnamed_35
Caption: for the genes in a specific module in the Results and the Additional file **1**  Functional enrichment analysis for unique co-expression gene modules. (XLSX 18 kb)
Genes (5): PTF1A, PRR7, ALOX12, LTA, LRRC3

Column: 13062_2019_244_MOESM1_ESM.xlsx-Sheet1-Unnamed_36
Caption: for the genes in a specific module in the Results and the Additional file **1**  Functional enrichment analysis for unique co-expression gene modules. (XLSX 18 kb)
Genes (5): LY6G6C, TRPM5, XCR1, DNAAF3, SCARF2

Column: 13062_2019_244_MOESM1_ESM.xlsx-Sheet1-Unnamed_37
Caption: for the genes in a specific module in the Results and the Additional file **1**  Functional enrichment analysis for unique co-expression gene modules. (XLSX 18 kb)
Genes (6): SPATA2L, ZSCAN1, LPO, KIR2DL4, OR51E2, UPK2

Column: 13062_2019_244_MOESM1_ESM.xlsx-Sheet1-Unnamed_39
Caption: for the genes in a specific module in the Results and the Additional file **1**  Functional enrichment analysis for unique co-expression gene modules. (XLSX 18 kb)
Genes (5): TJP3, ODAD1, WNT6, TSSK4, CCR8

Column: 13062_2019_244_MOESM1_ESM.xlsx-Sheet1-Unnamed_40
Caption: for the genes in a specific module in the Results and the Additional file **1**  Functional enrichment analysis for unique co-expression gene modules. (XLSX 18 kb)
Genes (6): ANKRD33, ARHGEF15, TMEM40, CTF1, CEACAM5, SFTPB

Column: 13062_2019_244_MOESM1_ESM.xlsx-Sheet1-Unnamed_41
Caption: for the genes in a specific module in the Results and the Additional file **1**  Functional enrichment analysis for unique co-expression gene modules. (XLSX 18 kb)
Genes (6): TSHB, CNGA4, TBATA, SLC14A2, BMP8A, CTSE

Column: 13062_2019_244_MOESM1_ESM.xlsx-Sheet1-Unnamed_42
Caption: for the genes in a specific module in the Results and the Additional file **1**  Functional enrichment analysis for unique co-expression gene modules. (XLSX 18 kb)
Genes (5): ALOX15, CDC50B, EPN3, ART1, C5AR2

Column: 13062_2019_244_MOESM1_ESM.xlsx-Sheet1-Unnamed_43
Caption: for the genes in a specific module in the Results and the Additional file **1**  Functional enrichment analysis for unique co-expression gene modules. (XLSX 18 kb)
Genes (6): MNMIP1, TREH, H1-7, HRH2, FCAR, GJB3

Column: 13062_2019_244_MOESM1_ESM.xlsx-Sheet1-Unnamed_45
Caption: for the genes in a specific module in the Results and the Additional file **1**  Functional enrichment analysis for unique co-expression gene modules. (XLSX 18 kb)
Genes (5): RS1, RAET1E, MEFV, GAL3ST2, COX6A2

Column: 13062_2019_244_MOESM1_ESM.xlsx-Sheet1-Unnamed_46
Caption: for the genes in a specific module in the Results and the Additional file **1**  Functional enrichment analysis for unique co-expression gene modules. (XLSX 18 kb)
Genes (5): DUSP15, DCST1, ADGRG3, OR3A3, TAS1R1
